Paper: PMC6616202
Source: Rummagene, which extracts columns of genes from supplementary tables. Genes are given as human symbols even where the study used another organism, and not in the table's order.

Column: Table_4.xls-Female-GeneID
Caption: (10 upregulated and 18 downregulated). No overlapping DEGs were obtained between females and males (**Table S4**)  Results of sub-meta-analysis of HIP brain regions on males and females  Click here for additional data file
Genes (27): TAC1 ATP6V1G2 CDH10 HOMER3 PTDSS1 STRAP FOLR1 TAGLN3 RPL41 ZNF692 ALDH2 TPI1 PFKP GABARAPL2 HOPX KIF3C DAAM2 MDH1 PLXNB3 STAT1 SRP9 SCGN SNX3 NPIPA1 PTPRK BGN PEA15

Column: Table_4.xls-Male-Gene_ID
Genes (11): CHN1 RGS4 SERPINI1 PCP4 HLA-DMB VPS26A ENC1 PEG10 DYNLL1 SRSF6 EIF4A2

Column: Table_9.xls-Sheet1-Genes
Caption: AD-associated DEGs (Table S8), and 400 gTFs associated with 42 other neurodegenerative disease-associated DEGs (**Table S9**)  gTFs associated with other neurodegenerative disease-associated DEGs  Click here for additional data file
Genes (40): ACTR1A CA11 NFASC EPHB6 NARS1 CAPS ATP5F1D IRF8 HLA-DMA AMOTL2 ACTL6A PLEK MAP1A SPP1 SUMF1 VPS13C FUT9 STARD7 MYBPC1 ZNF536 ALDOA NUP133 SLC44A1 GTF2H5 C1QTNF4 EDF1 RNF19A ACADM PRPF38B MLF2 QKI ATG4C TRIM22 HLA-A ATP13A2 AK3 TSPAN6 STOM OTUB1 PPM1K

Column: Table_9.xls-Sheet1-gTFs
Genes (300): FOXK1 SOX15 CREM NOBOX PITX3 JUNB SMAD4 HES1 CDX2 TAF1 SP3 ZBTB41 MEF2C GATA3 MAZ ERG POU1F1 SPI1 ZBTB44 KLF7 POU3F3 FOXM1 MAFB SOX2 ZNF426 ZNF460 TBP FOXH1 FOXA1 LHX9 CPEB1 EP300 CLOCK E2F3 MTF1 HMGA1 FOSL1 RXRA PRDM1 FOXJ3 FOXO3 PITX2 MEF2D TBX4 NR4A2 ZNF678 GATA5 ZNF717 RAX2 BMAL1 ESRRA KLF4 POU5F1B FOXD2 ZNF557 ZXDA ZNF551 HOXA13 TBX1 IRF7 SMAD3 YY2 RUNX2 POU2F3 USP7 IK CTCFL MITF FOXP3 DLX6 MEIS3 ZNF219 PROP1 CTCF LEF1 POLR3A TCF12 BARHL1 GATA2 DLX1 MYCN GATA1 SNAI2 SOX18 KLF6 POU2F1 JUND ZNF470 LHX2 LHX3 KLF12 ZXDB RUNX3 NFATC2 EPAS1 EGR2 ONECUT2 PRRX1 MGA ATOH1 STAT3 NFE2L1 ING4 NR5A2 UNCX ELK1 KLF5 GSC ISL1 ZNF354C ELF5 FOXA3 ZNF773 HOXC10 ARNT HNF1A MSX2 MESP1 HBP1 STAT1 EGR1 KLF2 SOX17 SALL2 SOX10 LBX2 HOXC11 ETV4 PRDM9 FOXG1 TRIM28 ZNF208 HOXC8 SHOX2 MYOD1 TCF3 MAX JUN SP1 ZXDC ETS1 CDX1 TBX15 ETS2 TBPL2 MEIS1 DLX5 SMAD2 NR2F1 FIGLA CREB1 FOXO4 POU3F4 ZFP64 NR2C2 USF2 HNF4A PDX1 NFATC4 RELA SRY SP2 EHF ZBTB5 IRF8 ZNF676 YY1 ISL2 SMAD1 HOXA7 ZIC3 E2F6 FLI1 ZNF439 TEF BARX1 MYB SATB1 ZNF536 TCF4 ZEB1 LMX1B CBFB CRX HOXD12 FOXF1 FOXC1 GBX1 POU2F2 BSX NFIX RUNX1 REST NFATC3 HIF1A STAT6 PLAGL2 HOXC12 NFATC1 GUCY2D OTX2 FOXJ2 TAL1 DBP IRF4 DLX3 FOS HOXB5 LMX1A ZBTB14 MAFA TEAD3 FOXL1 NKX2-2 FOXI1 ELF2 FOXO1 E2F1 EGR3 FOXD3 HOXB2 ELF1 ZNF740 ESRRG STAT4 NEUROD1 RREB1 ZIC1 MEIS2 HDAC1 TEAD2 USF1 ZNF445 ZNF735 RARB SMAD5 HOXD9 KLF8 ZNF195 ZNF595 NRF1 HOXA10 GLI1 GATA6 SP6 ZNF217 ATM E2F4 RARA ZNF407 HINFP ZNF333 HIC2 SREBF1 NR1H4 AHR EBF1 SHOX REPIN1 NR4A1 KLF17 IKZF1 ETV2 RARG FOXA2 GCM1 MZF1 PAX5 SPIC GSC2 SPIB SIRT6 FOXO6 IRF1 TTF1 GATA4 GABPA CRTC2 PRRX2 ZBTB40 ZBTB7C SOX5 MYC MSX1 KLF3 HSF4 DLX4 ZNF419 WT1 ZBTB7B TWIST1 ISX GLIS3 ZBTB2 MYF6 DLX2 POU4F3 POU5F1 SOX4 MECOM

Column: Table_6.xls-Sheet1-Differentially-expressed_genes_DEGs_obtained_from_RNA-seq_Data_sets_GSE67333_in_AD
Caption: ≥ 1.23 (Moradifard et al., 2018). Detailed information on these DEGs is shown in **Table S6**  Detailed information on the DEGs in RNA-Seq data set GSE67333  Click here for additional data file
Genes (701): PAPOLA MFAP5 ODAD1 MAP4K5 ABLIM1 EXOSC8 KLRD1 RUSF1 CRISPLD2 KCNH2 EFCAB8 TM4SF5 NAP1L4 IDS BBC3 SERBP1 ZFP3 RELA NEDD4L WRAP73 ANKIB1 ITPRID1 TMEM123 OR1L6 ITPKA YBX2 GYS1 TRDMT1 PELP1 PRDM1 SYNDIG1 TMEM94 TRPV2 C3orf80 ALDOA MYL2 OR1J1 CACNA1H PLEKHG2 SH3PXD2B MS4A6A R3HCC1 VSX1 LRRC2 POLR3A GNG8 NUBP2 PNCK CLEC7A OAZ1 RRM2 MAP4K1 BPIFB4 GIMAP2 PAQR5 S100P MYO19 SACS CAMK2A CCRL2 ZMYND10 BLNK F3 FAM227A FCHO1 MEPE MYH14 CLC OBSCN SGK1 CTNNAL1 SLC46A3 JRKL FNDC5 MTG2 DLEC1 TMC5 RASSF2 SLC22A9 SPIN1 ESRP1 TRMT6 KIFBP POU6F1 RNF220 TRAPPC4 TRIM36 RPLP1 PWWP2A PTCHD1 RFPL2 UHMK1 LAG3 POLD3 AKAP13 RSPO3 EMC7 SRP68 MAMDC2 CNN1 SERTAD3 COG5 RAB35 FLVCR1 DDX56 ARMH4 AEN ANKRD30BL PLA2G6 R3HDML ITGA6 TNFRSF1A MESP2 SMAD2 CD8B SLC38A10 SMG1 REG1A GUCY2D PLAAT2 COL4A4 NR2C2AP ERBIN ZDHHC22 KLF4 CTNNA2 PADI3 MPI CALD1 ZNHIT6 DCXR SLC22A24 ZC3H11D OCIAD2 DNAJC12 RPAP2 PLK5 GATD3 POM121L2 ZNF91 VEGFB PDE8A TLE5 DNAJC13 EFR3A EDC3 TTPAL PEX14 LAMB1 EZR ECM1 ACE RNF207 MEGF9 MSX1 NOL11 STARD13 USPL1 TRRAP SLC38A12 MICAL2 CD200 NUMA1 H4C2 TBC1D31 ITGB1 NPIPB3 IL10RA OSCP1 CR2 CFLAR CFH CDC42SE2 DLGAP5 PSMG1 METAP2 CEND1 TFF1 LEFTY2 GNPTAB ZC3H12A CHD3 ACSM4 HMGB3 HTR5A PDCD10 REM2 MDGA1 SLC9D1 TNNI1 KAZALD1 BPIFC MEIS2 MATN2 TTLL9 AP3B1 RAB32 ADGB RANBP10 STX8 TPT1 CRY1 ZNF813 MANBA PAFAH1B1 RC3H2 NEK6 FHIP1A SRF LHPP STXBP1 PPP1R16B BRI3BP CDH13 NSUN5 SH3BGR LRRC4C FBXO34 IL1RN SORCS3 DEFB108B H4C3 PKD1 RAI2 DRC11 CPXM2 ARMH1 STAT5A EPCAM PKNOX2 ABHD17B BMP1 CIDEC BOLA3 TOMM40 CPA5 SCAF4 CENPI SLC38A1 LHCGR ISCU TSPAN32 PLCL1 KLHDC9 LIN7B ACTA2 TNC RPS16 MYLK2 IWS1 EEA1 CD8A CACNB3 CTNNA3 AP1B1 AURKB PDXDC1 TLR10 DTX2 CCND3 ATP5F1D GCKR APOBEC3B ARHGAP32 SEZ6L NPPA LMAN2 GOLM1 TRMT2B LRP3 ANKRD52 SF3A3 RMND1 AKAP12 SLC35B2 H3C2 ERI3 PTK2 AGAP5 MAPK11 APOBEC3H SLCO2A1 CNBD1 DNAH14 C9orf57 EPO SEMA5A KIF4A HAS1 C9orf40 SPEN MYB HDLBP TBX15 GGT5 STYK1 TIGAR RNF144A SNX3 MYO1B TBC1D15 EHBP1L1 TGFBR3L LTA4H RPS7 MASP1 CUEDC1 WWTR1 DYNC1LI1 PPM1L NRN1 COL24A1 PHC3 CECR2 DPF1 SLC25A14 BHLHE23 KRTAP4-2 SEMA6B THUMPD2 DDX50 ERCC8 DUSP15 IL7R AMD1 MEOX1 MMS19 GRIA1 KCTD13 ZPLD1 MARCKSL1 PDK3 RNF182 MIX23 TSTD3P HECW1 IDH3B AKR1C3 XRCC3 TRIT1 CASP10 ARNT2 ZNF76 LDAF1 EXOSC2 HYAL4 CNOT6L SAG PLXNA3 DNAJC6 CDV3 BCHE YTHDF3 HIGD1C COMMD6 PPA1 SMARCD1 STX1B CNOT1 WNT3 FBLN2 METTL24 ADAM28 ARHGAP26 TRIM66 TTC3 GAGE13 COL22A1 NRIP3 F9 COXFA4L3 KRT23 ADAMTS9 CYTH3 WDR91 MSANTD4 ARID3C COL15A1 SLC2A14 ATP13A3 NXPH4 CPTP CHLSN GMPS TMEM198 CCNL1 SKOR2 CLMP CCDC32 IFNE CCDC102B SLC5A11 PDE6A SLC1A7 CLU SLC17A6 CTBS TNFRSF13B SLC9C1 NT5E BMP8A AGO1 REG1B PHLPP2 DEFB136 CCDC137 SPP2 HERPUD1 GABPB1 ZNF143 TBC1D32 CFAP77 RSPO2 AFP NT5M TRMT1 ARMC1 AGAP1 LAMA4 GLT1D1 AP5B1 BZW1 COPG1 SSX2IP LYNX1 BCL2L14 NLRP7 TTC39B WDR1 USF1 GARIN1B AASDHPPT RNASEH2B INAFM1 UTRN PPP1CC EPB41 SPOUT1 LRRIQ3 LGALS12 PRDM16 EPS15 TMEM132C ASB7 GAPDHS MTFMT HADH HSPB8 AFG2B LSR EMD MT-ND6 C1QL4 ZNF157 GRN HMGCL SPPL2A IRAK4 MT-CYB TMEM126A ZNF467 TCEA2 ACAP2 DLC1 ERGIC2 SHLD1 RB1CC1 COMP SAMD4B UBE2D3 RIMBP2 C1QTNF9B FKBP5 DOHH LSM6 NHP2 ADGRD1 FBXO43 NIPA2 TENM3 FAM174B PREX1 STK3 PKDREJ HHIP SHISA2 DUSP12 YPEL4 PTPRT RBBP8NL SLC25A53 NHSL3 PARG ITSN1 PAM BRINP2 SIGLECL1 OXGR1 GNPNAT1 JAZF1 NBPF12 KCNJ4 PBX1 LAMC1 CPEB4 AURKC ATL1 ATP1A4 RTN2 CDR2 PARD6A METTL25 SIPA1L1 TMEM9B MYO7B APOC1 DCUN1D4 COPA MPP2 SESN1 MSL3 TMEM132D POSTN SOD3 USP5 IFT172 EIF2B3 LRTOMT PRXL2C CEACAM7 IRS2 CPAP NTAN1 PTER TTYH2 JPH2 APOL4 LIN52 WDTC1 TSN CENPB IGSF22 PKIG FAM156B AKAP10 GCNT4 SCAMP2 RTCB STRAP ANAPC15 LEF1 CDH20 NOTCH2 CASP8 KRTAP25-1 SLC25A17 MAPDA PAK3 RLIM HDGF MRPS15 TTLL7 ZNF704 KCTD6 MED13 KCNK10 APBB1IP UXS1 DNM3 TBCE OR2T34 CNFN MIS18BP1 SLC43A2 VPS11 PIPOX BCAS4 ZBTB37 CSK PGM1 DLL1 ITIH1 TXNDC8 HMOX2 SLC37A3 PLAAT5 SMAD3 SPATA21 BRD3 MGAT4C LARS1 DHX30 CSTL1 ADAMTS1 CLCNKB GK CLEC4C MBL2 ALOX5AP ARL8B GLB1L FGF14 NOL10 PPL ZNRF3 GLS2 GDF9 PDE1B SETX FUT8 RSPH10B2 TRIP11 HAGHL CLSTN3 C5orf15 MX1 NDUFS4 FES HHAT PLD3 TROAP LRFN2 APP NCOA1 ICE2 JMJD8 AQP3 FOXP1 CSE1L MMP19 C1GALT1 SAP30L RNF115 ZSWIM3 NHS CHEK2 STK40 MPRIP LTBP1 TCF7 CCDC63 SYNE3 GPR107 UBAP2L DHPS HSPG2 NPFFR1 ANKS1B FBXL17 TOX2 ERP29 EDIL3 EYA2 INTS13 PFKM DKC1 SLC24A3 NEK9 PHKB MRPS26 DCAF15 LCN2 SSB BBLN SLC44A5 FAM178B DMXL2 CGRRF1 LGI1 C1orf50 STX10 SRSF11 ZG16 HYCC1 TBPL2 PKDCC RHOH TMEM107 RCOR2 NEK10 PLLP FGFR1OP2 FKBP8 PLA2G4C KMT2B TMEM39B LCMT2 RRP1B TBC1D21 CLSPN PTBP3 DOK5 RAB28 PAF1 HES2 RSL24D1 PKP3 PALD1 MYOG ZSCAN2 IL12RB1

Column: Table_10.xls-Sheet1-mTF
Caption: TFs and miRNAs, we obtained 253 miRNA-associated TFs (mTFs) associated with 50 AD-associated miRNAs (**Table S10**)  mTFs associated with AD-associated miRNAs  Click here for additional data file
Genes (240): TRIM32 SNAI1 POU5F1 FOXA2 ZEB1 HIF1A EGR1 NR2E1 ESR1 TCF7L2 SREBF1 SMAD3 NANOG ASH1L MEF2C BMI1 EHMT2 TNFSF12 SMC3 HDAC4 BMP6 SIRT1 SOX9 KDM2B TCF4 TEAD1 JAG1 IL2 BRD4 DTX1 SRF KLF2 SOX2 PELP1 PKM MYCN TP53 NR3C2 DDX6 KLF3 USF1 BCL2L2 IRF1 ATF3 ETS1 ATF4 SIX1 ZEB2 TGFB1 SP1 LEF1 DNMT3B EGR3 NRF1 AGO2 EMSY GATA2 DDX5 AHR RREB1 ESRRG ZFX CTCF FOXO3 RAD21 ZBTB7A CCND1 TP73 TAF1 NR1H2 IFNB1 MECOM NKX2-1 FOSL2 FOXP2 DNMT3A ETV4 MYC REST RUNX1 HES1 TEAD4 TH NFYA TEAD2 KDM2A IL4 MITF MNT YY1 GRHL3 RPS6KA5 PPARA HOXA9 ZBTB33 NR0B2 MAX DOK7 CEBPA FLI1 FGF21 SP7 KMT2A JUN GABPA LAMTOR5 EED YAP1 KLF5 RELB ARNT SREBF2 KLF4 TCF12 NR1H3 TWIST1 MRTFA NKX2-5 GFI1 MEN1 SIN3A TLR2 BMP4 E2F2 KHSRP CHD8 TNF CDKN1A HDAC9 MED1 PRKCA HSF2 HNF4A ZIC1 ASCL2 RUNX2 NFATC3 FOS RXRA SMAD4 NFIC STAT1 E2F3 PBX3 MYOCD PAX5 GRHL2 GATA3 RFX5 EHF SOX4 GLI1 MYF5 TLX3 DDX53 EZH2 HDAC2 PTEN REPIN1 TAF15 NFE2L2 KDM5B ZBTB4 MEIS1 FOXD3 NR1H4 TCF3 MYB CTNNB1 RARA FOXM1 HOXA10 TFAP2A MYOD1 ELF1 ELK1 CEBPB CREBBP HOXC9 AR CREB1 TLR8 IL6 REL TLR7 FOXF2 IFNG BMP2 SPI1 PRDM1 SUZ12 EP300 SON TLR4 SMARCA4 GATA1 MYOG TP63 EGFR RUNX3 PIM1 EPAS1 PBX1 MECP2 IL1B TLX1 HDAC3 BRD2 BMPR1A PPARG RELA ETV5 STAT3 SNAI2 TAL1 MXI1 SMAD2 PHOX2B BMPR1B MYF6 JUND LIN28A HDAC1 LIN28B KLF9 AKT2 HMGA1 HAND2 TTF1 NFKB1 NCOR1 DNMT1 ESR2 NFIB MAPK14 MEF2A GATA6 SRC E2F1 E2F7

Column: Table_5.xls-Female-GeneID
Caption: upregulated and 282 downregulated, and 30 DEGs in females (19 upregulated and 11 downregulated) (**Table S5**)  Results of sub-meta-analysis of MTG brain regions on males and females  Click here for additional data file
Genes (30): ALDOC FADS1 IGFBP3 SLC16A7 RALA PNO1 GPRC5B AQP4 SDC4 SECISBP2L ZEB2 SMG1 CIRBP DLG2 KIF1A PSRC1 HSPA1A ZNF528 PTPRO THRB TJP2 KCNA2 PSAT1 NIPAL2 GTPBP3 FAM169A ELAVL2 KLHL28 CHORDC1 CNN3

Column: Table_5.xls-Male-GeneID
Genes (288): SCHIP1 LDB2 SLC30A9 PAQR3 H2AZ2 SH3BP5 BEX1 WASF1 MICAL2 BTBD3 PDHX GPM6A OSBPL8 MYCBP2 PAIP1 SEC62 ITPR1 RPL41 PBX1 PSD3 PGRMC1 RPL34 ARMC6 WSB2 RYR2 UBQLN2 SLC12A5 SKIC3 CDO1 ENPP4 CHMP2B CAMTA1 RAN SH3GL2 RYBP NSA2 DPM1 BBC3 RASA2 IBTK UXS1 NPTN RSRP1 LILRA4 PRKRA SACM1L GRIN2A MARF1 RBM25 SHANK2 OAZ1 CTBP1 RAB3GAP1 RTN1 TCEAL1 WDR82 RPRD1A YTHDF3 SERINC1 CHRM3 PAK3 MAP3K5 GNAO1 MBNL2 TMEM106B SRSF11 CLCN3 ACTR3 MLF2 HPCAL1 FAU PPP2R5C UBA3 KPNA4 GOLT1B ELOC RNF11 CIT DOCK4 SCN1A MRFAP1L1 AGPAT4 RB1CC1 APP RUNDC3B FAM8A1 RANBP9 PPP1R9A TCEAL2 LY6H C2CD5 ANKS1A FAM3C PDP1 C1QBP WBP2 CHMP5 KCNJ4 PSMC6 PALM2AKAP2 PLCB1 ZBTB18 MCTP1 LRRC8B GNG10 ANKRD27 ATP6AP2 UBA2 DCTN4 TMEFF1 NDUFA5 RSL24D1 SLC25A36 CDKN1B AK5 ATP8A1 RNF146 IPO7 CUX2 YWHAE HNRNPA3 HTATSF1 ABI1 SELENOT ARHGEF3 ITFG1 ITM2B RCBTB1 GGCT GRIA3 TMED2 HERPUD1 ATRX IFRD1 ARMCX3 BCLAF1 PRNP HOMER1 NAP1L3 PJA2 DDX5 XPOT SUMO3 INPP5F MAP2 SMS NLGN4X KCNB1 PCDH8 LARS1 ZNG1A PLPPR4 CDC50A PCYOX1 HNRNPK TSPYL1 TOP2B ID2 GNAI1 EID1 CBX3 TCEAL4 AASDHPPT ECPAS KPNA2 HNRNPH2 GABARAPL1 RFK NUP153 TSNAX PDE1A POLR2B ZFAND5 FBXW7 ANKRD12 CDIPT SEC16A TMEM14B CHL1 PEG3 PRKAR2B MORF4L1 ARPC3 ISCU TSPYL4 PLEKHA1 OPCML RABGGTB PREPL CEP170 ABHD17B EIF3A FAM169A STRAP RANBP6 AFG3L2 PIK3CB RPS6KC1 THUMPD1 VDAC3 L1CAM TRMT11 CELSR2 SEC23A PSMA4 MPHOSPH8 UBA52 SRP9 IMPDH1 SEH1L WDR47 ARL1 CNTN1 TBL1XR1 CCNG2 GTF2I RANBP2 FZD3 RDH14 ARF4 EPB41L3 EIF1AX SUMO1 ATP2B1 H2AZ1 BTBD1 IDS OXR1 HIGD1A AAK1 NDFIP1 CBX4 SF3B1 SHC3 IPCEF1 CCT6A SUB1 HNRNPR YTHDC2 GDI1 RPS15 EFR3A IFIT1 KHDRBS1 G3BP2 NEMF NCKAP1 SSB CDK17 TSPAN13 NAP1L2 DEGS1 FEM1B SACS SLC17A6 GALNT11 CYP51A1 CAMSAP2 DMXL1 COX7A2 TOGARAM1 BNIP3L NTM FAM13B TTC3 DIRAS2 ACTN1 SNRPA1 DNAJB14 MICU2 CCDC6 UBE2K NR1D2 FGF9 TCAF1 GGNBP2 PRKAR1A RPL18 KPNB1 TRIM9 CAMLG TSC22D1 ARMCX1 MYT1L STAM FGF13 MTIF2 MYL12B

Column: Table_13.xls-Sheet1-Gene
Caption: in our study. The chromosome loci information of these 173 SNPs is shown in **Table S13**  Important SNPs in AD and their related AD-associated miRNAs and genes  Click here for additional data file
Genes (46): HSPBP1 CAPN2 ADAP1 FAM133B NPL TOMM40 MT1M TAC1 IQCK INA SYN1 RPS27A SELENOP GAPDH MEGF10 DNM1 DYNLT1 LAP3 NRGN SLC17A6 NME2 TDRD9 BABAM2 MAP2K4 RPH3A RAD23A ARFGAP3 ZNF678 RAB10 HYCC2 UST NDUFV3 SRSF6 L1CAM BRSK2 GNAS CP ADAP2 MT3 GFAP PRDX6 HCFC1R1 WDR11 SLC16A9 GNB5 PLXDC2

Column: Table_12.xls-Sheet1-entry1_TF
Caption: Analysis of the regulatory network identified the presence of 131 interesting feed-forward loops (FFLs) (**Table S12**)  Feed-forward loop from the mTF–miRNA–gene–gTF regulatory networks  Click here for additional data file
Genes (28): FOS CTCF E2F3 KLF3 SMAD2 SP1 SOX4 SMAD3 MITF REST YY1 MAX GABPA SPI1 HNF4A GATA3 RELA EGR1 ZEB1 MYC STAT3 GATA6 EP300 ELF1 ELK1 MEF2C HIF1A EHF

Column: Table_12.xls-Sheet1-entry3_gene
Genes (22): SERPINA3 L1CAM TRIM22 NDUFV3 SLC16A9 GNB5 RPH3A TUBB4B HSPBP1 STARD7 INA NRGN HCFC1R1 DMTN BRSK2 MLST8 GNAS RAD23A DNM1 ADAP1 TOMM40 GJA1

Column: fnins-13-00633.nxml--Gene_symbols
Caption: disease-associated DEGs and non-coding RNAs, 17 miRNAs were identified as being related to AD (**Table 9**)  AD-associate miRNAs associated with other neurodegenerative disease-associate DEGsMAP1AMLF2NARSACADMACTL6AAK3AMOTL2ATG4CCAPS2FUT9HLA-DMANUP133PCMTD2PLEKPPM1KPRPF38BQKIRNF19ASLC44A1SPP1STARD7STOMSUMF1TRIM22TSPAN6VPS13C
Genes (8): CP EEF2 B2M RPS27A GFAP GJA1 GAPDH CLU

Column: fnins-13-00633.nxml--Gene_symbols_1
Genes (99): TRIM22 PLEK PRDX1 SFRP2 SELENOP PLSCR4 RBL2 ID3 P2RY1 SMAD5 PTTG1IP STOM VPS13C QKI GTF2H5 TAC1 MT3 PALLD RAB10 RB1 ENPP2 N4BP2L2 STARD7 KCTD12 WDR11 IRF8 NFASC IFI16 NQO1 MT1M SELENOW PPM1K SMC3 GJA1 ENTREP1 HLA-DMA MAFB NPL SPATA13 HERC5 SLC16A9 PCMTD2 GOT2 NUP133 NME2 SOX9 TMEM123 AEBP1 HBA1 COX17 FAM133B TRMT13 GFAP SLC44A1 ZFAND6 SRSF6 EEF2 MAN2A1 TSPAN6 FANCL SERPINA3 PRPF38B MYBPC1 OGFRL1 TPD52L1 TPT1 PLXDC2 ZNF536 PCSK1N HLA-A ZNF770 IQCK KMT5B LAP3 ZBTB16 LPAR4 PTPN13 TJP2 FUT9 RNF19A MEGF10 KAT2B SPP1 PIGF SPARC HSPB1 UNC50 IGSF6 SMG1 SLC47A2 HSPB8 LIX1 RHOBTB3 IFT80 HLA-DPA1 WRN FBXO15 LBR PRDX6

Column: fnins-13-00633.nxml--Gene_symbol
Genes (100): IRF8 SERPINA3 QKI SPP1 MYBPC1 CA11 DMTN CLU KMT5B MLST8 ADAP1 B2M SLC25A6 EEF2 RPS27A ATP13A2 RAB10 GJA1 NUP133 SLC17A6 ENTREP1 PCMTD2 GNB5 MLF2 LAP3 ARFGAP3 STOM HLA-A AK3 STARD7 FXYD7 SLC16A9 TSPAN6 IQCK NRGN PPM1K IGSF6 ADAP2 NME2 ATP5F1D MAP1A NARS1 VPS13C C1QTNF4 RAD23A ZNF536 CAPN2 GFAP SELENOP SRSF6 SUMF1 DYNLT1 ACADM MT1M ATRAID CP ACTL6A EPHB6 NFASC HCFC1R1 HLA-DMA AMOTL2 PCSK1N INA OTUB1 RPH3A ATG4C GAPDH MAN2A1 TOMM40 TAC1 BRSK2 SYN1 PRDX6 EDF1 CAPS GTF2H5 PLXDC2 PRPF38B MEGF10 TRIM22 PLEK HSPBP1 DNM1 FAM133B PRDX1 GNAS L1CAM SLC44A1 FUT9 ACTR1A APBB1IP TUBB4B ALDOA NDUFV3 MT3 RNF19A WDR11 HSPB8 NPL

Column: fnins-13-00633.nxml--Down-_regulated
Genes (48): WDR11 SERPINA3 CLU PRDX6 GFAP ADAP1 IQCK IGSF6 SYN1 ATRAID L1CAM RAD23A PLXDC2 DMTN TAC1 GAPDH INA SLC16A9 DYNLT1 MAN2A1 GNB5 B2M GNAS LAP3 SRSF6 DNM1 FXYD7 PCSK1N NDUFV3 ARFGAP3 PRDX1 APBB1IP MEGF10 HCFC1R1 TOMM40 NRGN SLC17A6 MLST8 BRSK2 CAPN2 RPH3A TUBB4B HSPB8 RAB10 CP ADAP2 NPL FAM133B

Column: fnins-13-00633.nxml--AD-associate_DEGs
Genes (33): GFAP IQCK TOMM40 SRSF6 LAP3 HSPB8 PLXDC2 HSPBP1 PRDX1 TAC1 GAPDH NRGN PRDX6 DMTN MAN2A1 DYNLT1 MT1M ARFGAP3 RPS27A CAPN2 SELENOP RPH3A TUBB4B SLC16A9 INA RAB10 MLST8 SERPINA3 FXYD7 SYN1 CP NDUFV3 NPL

Column: fnins-13-00633.nxml--Other_neurodegenerative_disease-associate_DEGs
Genes (26): VPS13C SUMF1 MAP1A HLA-DMA PCMTD2 PRPF38B ACADM ACTL6A RNF19A SLC44A1 PLEK TSPAN6 FUT9 TRIM22 MLF2 QKI AK3 NUP133 PPM1K SPP1 AMOTL2 ATG4C NARS1 STARD7 STOM CAPS2

Column: Table_11.xls-Sheet1-mTFs
Caption: neurodegenerative disease-associated miRNAs whose target genes were identified as AD-associated DEGs in our study (**Table S11**)  mTFs associated with other neurodegenerative disease-associated miRNAs  Click here for additional data file
Genes (112): POU5F1 CTCF ZFP42 NFKB1 JMJD1C GATA2 SREBF2 RB1 ZBTB16 HIF1A EP300 CHD8 BMPR1A BCLAF1 STAT3 HOXD10 NFE2L2 KLF8 CBFB E2F3 AHR RELB ELK1 STAT1 MAX GABPA FOXP3 FOXJ1 YY1 NFKB2 USF1 TP73 PIM1 PBX3 FOXO3 E2F7 CEBPA ESR2 SMAD4 SMC3 PSMD9 TFAP2A BRD4 MITF HOXB7 PBX2 ATOH8 ZEB1 PDGFA JUND TP63 KLF2 MYC TCF4 SMAD1 HDAC1 NR1H4 CCND1 SOX2 SPI1 SNAI1 FOSL2 RUNX1T1 HES1 FOSL1 RBPJ BANP CTNNB1 TCF12 NKX2-5 MXI1 MNT JUN HNF4A NRF1 ESR1 E2F1 RELA HLF MAPK14 AR REST RAD21 MYCN HNF1A TLX1 CREB1 EZH2 FOS GNRH1 GATA3 SMAD3 EGR1 RUNX1 KDM4A NANOG NFIC TP53 CEBPB SP1 DNMT1 E2F2 SIRT1 SNAI2 FOXP2 PTEN HDAC4 SRSF1 TGFB1 TLX3 RXRA ETS1

Column: Table_3.xls-Female-GeneID
Caption: 175 DEGs in females (five upregulated and 170 downregulated), of which 170 were female-specific (**Table S3**)  Results of sub-meta-analysis of EC brain regions on males and females  Click here for additional data file
Genes (167): CBX6 LYPD1 HSP90B1 ST6GAL2 GOSR1 SLN MTPN ARPP21 SETBP1 TSHZ1 UBR2 HSPA4L SLC35F1 LASP1 SIPA1L2 MAFG ARK2C KHDRBS3 IFT20 HSPH1 VGLL4 CELF4 TENT4B CSMD3 SAT1 STARD4 ERRFI1 PGAP1 SLC14A1 MT1M MT1X DOK5 IER5 LRRTM2 RSKR UGCG RAB3GAP1 DNAJA1 TCERG1L XPO1 OXTR HSP90AA1 PNOC FZD3 FRMPD4 PPP2R5E NEURL1B KIF5A NALF2 DOK6 SPATS2L ERC2 SOWAHA DEDD2 NCAN PHF13 ASPHD2 ZCCHC2 MATCAP2 EED ZNF770 SLC32A1 HRH1 VIP LARGE1 ZNF385D SOCS3 TRIP13 MMD IRF2BPL KALRN UNC79 SCAI NAPB KLF10 SPRY2 NKRF VPS37C XYLT1 HMGCR CPEB4 PRR18 IER5L TSC22D2 SLC24A3 CLTCL1 CX3CL1 PAK3 MANF POLR2H NFIL3 SOCS7 CHST11 TAC1 HYCC2 PMEPA1 NHSL3 GADD45A SAMTOR ZNF793 SHANK2 CHRDL1 RPS4Y1 GAD1 BANP AGAP3 PHF14 KDM2A CKS2 ALDH8A1 SYNPR AHSA1 TRIM52 HOMER1 IRS2 KAT2A PFKFB3 NBEA PHYHIPL FNBP1L BCL11B KIT THRB BRINP3 CERS6 CRH TSPAN13 MRPS6 GFOD1 SST HSPD1 TMEM158 SHISAL1 ZMYND8 JUN PPP1R14C GNG4 ZBTB21 THOC3 PPP1R13B SH3RF3 CDH2 ERBB4 EGR3 UBE2B STX1A RGS2 EGR1 NPTX2 ANKRD6 SCG2 RPL27A CALB2 PITPNM3 SPRY4 MORF4L2 PTGES3 RAP1GAP2 ZFAND2A RUNX1T1 NETO2 ATF4 CRYZ FAM53C RPS6KA3 GPR158 LBH

Column: Table_3.xls-Male-GeneID
Genes (206): FAAH HEPACAM PIP5K1C STK32C ARMC7 SPECC1L PRR4 SLC7A1 EGR4 TMEM121B MGLL KLF2 NKAIN1 TUBB4B NCOR2 TPD52L1 LINGO1 TNFRSF14 HPR COX6B1 TRIM22 VSIG10L VSTM2L IL10RA EXTL1 RAB10 SMIM10L2A GRP STRN4 AOX1 TRIM28 CHCHD6 CLASRP GALNT17 TCF25 MRPL9 SLC7A2 NISCH LBHD1 TBC1D9B CDH10 UQCC3 CHRNA1 EIF3G ROMO1 DMTN LRWD1 ABCA3 TECPR1 HS6ST3 BTBD6 TAFA1 MEIS2 FCGR3B MED13 MT1E NFKBIA SNRNP25 POMT1 KCNQ2 MTUS1 TBCB ADAMTS18 TMEM8B CPLX2 RAPGEFL1 TMEM200A DAB1 SGPP2 CLTB PINK1 RUSC2 FDX2 LMTK3 DVL1 ENTREP2 CCDC24 NPDC1 MEIS3 KCNJ6 ADGRB3 SPHKAP CHD5 COL24A1 UHRF2 NOXA1 VIM RPS10 MT-CO1 RSPO3 DIRAS3 KLHDC1 TRAPPC8 PYCR3 LARS1 NOC4L RPL27 LRP4 RPS26 NTNG2 ASS1 TUBB3 CPTP ANKRD18B RASL10A KHSRP OLFM1 SHARPIN NACC1 SF3B1 MT1X GPR146 CRMP1 TENM4 CYFIP2 PPP1R26 FKBP1B CSNK1G2 MGAT4A LARGE1 SGSM2 LRRTM1 NPPA SNW1 XKR4 AKAIN1 LPIN1 EFHD1 MT-ATP6 CCDC106 SEPTIN3 EEF1A2 SFN PINLYP NBL1 YDJC NPTXR MT1H TBL3 STMN2 CFL1 PTP4A3 DGCR6 IGF1R BRSK1 CHODL IMPDH2 ZNF48 CLIP2 SELENOM SH3GL1 CDK10 KIFC2 ZFP36 CES2 SNPH RIN1 MT-ND2 ETFB NPM2 SPATC1L DDX5 MT-CO2 TAC1 TMEM256 FAM228B ROBO3 TMEM151A CDC34 GOLT1A APOLD1 YBEY CUEDC2 HBA1 BTBD2 DENND1C BEGAIN SLC39A12 ATP6V0C SCG2 PGP TUBA4A SEZ6L PELP1 SLC17A7 UBXN6 MCHR1 DGKZ SERPINA3 CHPF RPS5 CNIH2 CDO1 RUNDC3A OGA PTPRR CRTAC1 NSMCE1 PSMA5 HCLS1 RBM39 MCRIP1 SYNPR CD151 MCL1 PTPRN

Column: Table_8.xls-Sheet1-Genes
Caption: analyzing TF–gene regulation, we found 442 gene-associated TFs (gTFs) associated with 55 AD-associated DEGs (**Table S8**)  gTFs associated with AD-associated DEGs  Click here for additional data file
Genes (55): CAPN2 DMTN ATRAID CLU PRDX6 HSPBP1 HSPB8 INA MLST8 DYNLT1 TAC1 RPS27A ADAP2 DNM1 ARFGAP3 GAPDH SYN1 NME2 MEGF10 NPL LAP3 RAD23A NRGN GNAS IQCK SLC16A9 MT1M L1CAM SELENOP GNB5 PRDX1 RAB10 IGSF6 SERPINA3 SRSF6 RPH3A WDR11 GJA1 CP HCFC1R1 MAN2A1 FXYD7 MT3 FAM133B ADAP1 SLC17A6 EEF2 PLXDC2 BRSK2 NDUFV3 PCSK1N TUBB4B APBB1IP GFAP TOMM40

Column: Table_8.xls-Sheet1-gTFs
Genes (328): TBX4 HNF1A FOXD2 PHOX2B SOX17 CREB1 MGA TBX1 EHF BARX1 KLF5 JUNB NR2F1 TBX15 GATA3 E2F1 TBX21 ZNF33B ATF6 ELK1 TEAD3 NHLH1 TCF12 EP300 FOS SHOX MYC LMX1B ZNF491 ZNF227 SOX10 IRF7 CDX1 ZXDA HOXA10 REPIN1 TBP CDX2 KLF3 MEIS2 IKZF1 SOX18 VSX2 SALL2 ZNF302 SP2 MEIS3 FOXL1 SP9 GLIS3 ONECUT2 GLI3 ZBTB7B BNC1 ZNF460 IRF4 JUN CRX ATOH1 MSX2 GBX2 WT1 SP6 KLF12 IRF8 TAF1 EOMES ETS1 NFATC4 NFATC2 CPEB1 MYCN ZNF878 KLF11 RHOXF1 SMAD5 AHR HNF4A FOXK1 ZBTB11 ZBTB14 BHLHE41 SRY GATA6 TTF1 ZNF596 IK EN1 KLF13 HBP1 E2F3 ZNF17 FOXA2 PITX2 LHX2 PHOX2A ZNF595 FOXM1 POU2F2 ZXDB POU2F1 DLX2 TBX2 ETV4 PRRX1 MYOD1 THAP1 ID4 MEIS1 FOXJ2 NEUROD1 LMX1A DLX5 PRDM6 KLF14 OTX2 MEF2C SF1 MYB ZNF333 RUNX1 JUND BCL6 ISL1 EGR1 HOXA7 DLX1 E2F4 MIXL1 FOXA1 SMAD4 ZNF721 SOX4 POU4F3 KLF1 E2F6 IRF1 GABPA FOSL2 NR4A1 DLX6 ZXDC ZFP64 ERG KLF17 REST ZNF536 PLAG1 ZSCAN12 ESRRG GCM1 ZNF407 ZNF33A TWIST1 POU1F1 NR1H4 GATA4 ZNF217 FLI1 SPIB FOXH1 EGR2 GFI1B LHX8 HES1 FOXO6 STAT1 MAX SIN3A NFIX UNCX GATA5 ZNF43 LHX3 RUNX2 CREM HOXA13 KLF10 MAFB ESRRB FOSL1 ZNF708 SMAD3 CTCF ISX GTF3A SOX7 ZNF740 HINFP KLF2 KLF4 SNAI1 ZNF384 NOBOX TCF3 GLI1 FOXO4 USF2 BSX ZNF394 RXRA GSX2 MTF1 FOXD3 FOXO3 ZBTB41 PITX1 HIF1A RELA NRF1 TCF4 YY1 LHX9 SP5 NR4A2 ETV2 ASCL1 POLR3A USP7 ZBTB8B EPAS1 GBX1 ZBTB2 HSF4 HMGA1 ZBTB44 ZNF835 ZNF770 ISL2 NR2C2 NKX2-2 ZNF284 ZNF341 RARB RREB1 HMX3 ELF2 RBPJ NR5A2 EGR3 MEF2D CRTC2 ZNF735 MITF ZNF718 GMEB2 SP4 ZNF354C SNAI2 NFYB MAZ PAX4 PDX1 CBFB SP1 ING4 PAX5 LHX4 GCM2 POU3F3 RORA FOXN1 TAL1 KLF9 ZIC3 ESRRA RFX1 OTX1 SP8 MYF6 FOXG1 NR6A1 ZNF766 FOXA3 FEV GTF2IRD1 GATA2 FOXF1 SMAD1 JDP2 NFATC1 ETS2 SPI1 CTCFL PROP1 ZFP92 ELF1 KLF6 ZNF729 RUNX3 MZF1 TEAD2 SATB1 TRIM28 KLF8 STAT6 YY2 ZNF208 POU6F2 HOXB2 STAT3 SIRT6 SMAD2 GUCY2D SHOX2 LEF1 FOXC1 PLAGL2 PITX3 MNX1 ZNF513 ZEB1 ARNT FOXP3 DLX4 MAFA GSX1 ZIC1 SP3 POU5F1 CLOCK FOXI1 PRRX2 SREBF1 NFATC3 FOXO1 DLX3 HOXA11
